Paper: PMC4794124
Gene lists read by software from the paper's tables and supplementary files (Rummagene). Names were converted to human gene symbols, whatever the organism studied; row order is not kept.

Column: pone.0138014.s004.xlsx-Sheet1-Unnamed_5
Caption: Comparison of standard logistic regression with penalized logistic regression.(XLSX)  Click here for additional data file
Genes (16): HTRA1 BRAP ALDH2 PLXDC2 ZPR1 CUX2 COL4A1 LARP6 APOA5 GGCX NFATC2 ADAMTS7 PHACTR1 NAA25 CAMKV SH2B3
